Paper: PMC6507272
Source: Rummagene, which extracts columns of genes from supplementary tables. Genes are given as human symbols even where the study used another organism, and not in the table's order.

Column: BMRI2019-3950628.nxml--Protein
Caption: Twenty-two proteins involved in NAD metabolism and signaling were identified by the proteomic analysis (**Table 3**)  Expression of proteins involved in NAD metabolism and signaling pathway within the proteomic resultspeptidesCD38NADKNADK2NADSYN1NAMPTNAPRTNMNAT1NMNAT3NNMTNNTNT5CNT5C2NT5C3ANT5ENUDT12PNPQPRTSIRT1PARP9PARP14NFKB2NFKB1
Genes (22): CD38, NADK, NADK2, NADSYN1, NAMPT, NAPRT, NFKB1, NFKB2, NMNAT1, NMNAT3, NNMT, NNT, NT5C, NT5C2, NT5C3A, NT5E, NUDT12, PARP14, PARP9, PNP, QPRT, SIRT1
